Source: Rummagene, which extracts columns of genes from supplementary tables. Genes are given as human symbols even where the study used another organism, and not in the table's order.

Genes (9): CD44, CDX2, GATA4, GATA6, KDR, MYL7, NANOG, NKX2-5, SOX2
Column: 13287_2020_1618_MOESM4_ESM.docx-0-Antibody
Caption: single cells were fixed in 4% paraformaldehyde solution in PBS (Fisher Scientific, USA) for **1**  Supplementary Table S1. List of antibodies used in the study

Paper: PMC7076930
